Gene lists read by software from the paper's tables and supplementary files (Rummagene). Names were converted to human gene symbols, whatever the organism studied; row order is not kept.

Genes (264): SERINC2 ARCN1 COL5A1 FN1 PHLDB2 BMPER RALGPS2 CTSK PPM1F ADAMTS12 TMEM45A HOXD9 SNAI2 IRGM TWIST1 STC1 HSPG2 SVIL MCL1 PCSK1 SRPRA RAI14 TBXA2R THBS1 FAM43A EBF2 GXYLT2 HDAC7 PDGFRB TPM4 LAMB1 HOXC5 PAX3 MMP9 H6PD TMEM214 NID2 PLVAP JPH2 LOXL1 COL12A1 JMJD6 MYD88 NT5DC2 HGSNAT PCOLCE2 HOXC11 SLFN11 HOXC8 COL4A2 ASB1 RTL8B SIM2 HOXB2 SEC24D LAMA4 VCAN FAM20A MCTP2 HOXB4 MRTFA SSR1 MBNL3 P3H1 PLEKHG2 IGFBP4 COL18A1 DPT CPXM1 TSHZ3 TPM2 CCDC3 AOX1 PDCL3 TMEM26 PLOD1 TSPAN18 COL15A1 CALD1 ULBP1 SMTN SIX2 HOXC9 PPEF1 MYO1C MYO1B UBE2Z EMILIN1 LRRC59 UACA ZNF697 SPON2 TDG PI15 HOXC13 PPFIBP1 PTGIR C3orf52 SEMA3F LBH TGFB1I1 EBF1 CCN2 ADAMTS1 COL1A2 CCN1 PTGIS LATS2 HIC1 PHETA2 PCOLCE CRYBG1 FOXD1 PTPRG GPR161 BLMH RNF152 DOCK6 COL6A3 FUT4 S1PR3 GJB2 CHSY1 TM4SF1 TBX15 CHRNE ENTPD7 STING1 BGN FSTL1 ITGB1 TGFBI PLXDC1 ADGRA2 SLC25A24 EXT1 FBLIM1 ZDHHC5 STARD13 HOXD10 LRRFIP1 HOXC6 THBS2 FLNC ITGA1 C11orf24 BMP1 MFAP2 MID2 MPZL3 COL1A1 CDC42EP3 TIMP3 FOXL1 NKX6-1 LBR SAMD5 STT3B KIRREL1 P4HB HOXB5 SMURF2 NOTCH3 IL27RA COL6A2 NRBP1 LBX1 ULBP2 THY1 PHLDA2 GORASP2 C2CD4B FNDC3B C1QTNF6 FAM241A GFPT1 PXDN COL4A1 PRR16 ADAMTS7 HMCN1 MXRA5 COL6A1 KCNE4 TMEM131L CCN4 ANPEP FZD4 TSPAN9 LOXL2 THBD COL3A1 INSRR ARHGAP10 RGS16 SUSD1 ITGBL1 ANKRD50 HEYL PDLIM1 IGFBP5 PGBD2 HOXB6 PALM2AKAP2 ITGA5 RPS6KC1 CD93 TSHZ2 FKBP9 POSTN PARVA KCTD10 HOXD13 CD248 PGF RCN3 MXRA8 HECW2 HDLBP MMP11 HAS2 CYTH3 LAMC1 PAPSS2 ITGA4 HSP90B1 EDNRA HS3ST3A1 TTC39C ULBP3 CALHM5 CTHRC1 COL5A2 ROBO1 ROR2 SERPINH1 GGT5 FKBP7 FILIP1L PRRC1 HOXC10 CDC27 HOXD12 ETS1 KLF10 MCAM HOXC4 HOXD11 OLFML2A XYLB TSPAN2 CD276 ENPEP ACTG1 MSC ATP8B1 OLFML2B CKAP4 EGFLAM HOXB9 KLF11 MAP3K7 PTBP3 AVPR1A
Column: 41598_2023_36410_MOESM2_ESM.xlsx-Sheet1-gene_name
Caption: Supplementary Information 2

Paper: PMC10276039
